Paper: PMC12289921 (part 9 of 13)
Source: Rummagene, which extracts columns of genes from supplementary tables. Genes are given as human symbols even where the study used another organism, and not in the table's order.

Column: 41467_2025_62099_MOESM5_ESM.xlsx-DGY-02-126-Gene_Symbol
Genes (1167): MAB21L1 FHL2 ASL G3BP2 SYNCRIP CPSF7 HNRNPH1 PYM1 HABP4 MSI2 EEF1A2 KIF5C HSPD1 TBL3 FARSA CHTOP HNRNPUL1 DLST SYNJ2 SMU1 CACYBP QARS1 ACACA TUBB ELAVL1 HSPA9 IGF2BP3 GTF3C5 GPATCH11 METAP1 PRKDC HNRNPU SKP1 MTA2 RPL15 YWHAQ CCAR2 MDN1 ATP5F1A TUBA1A EIF3D PSMD14 DCTN2 CRYBG3 HNRNPR SKIC3 DHX15 RBM25 FOCAD NOP53 EFTUD2 MED15 PRPS2 GAP43 H2AZ2 DCX WDR5 PARP1 NCBP2AS2 MTA1 DHX35 POP4 EIF3E RPN1 MRPS23 GADD45GIP1 MCRIP1 MYEF2 VCP CIRBP EIF3B EWSR1 U2AF1 PCBP1 TFIP11 MYO1B GPATCH4 ARRB2 PRMT5 FUBP1 MAPRE1 CLTCL1 PRPF4 SNRPB2 KNOP1 CCT8 IMPDH2 PSMB6 DIS3 HSD17B12 EIF3J HCFC1 CHERP SUB1 SRFBP1 AP2M1 COPB1 VIM GLUL NUP50 MRPS15 NDUFA9 IFIT5 RO60 EDC3 PFKM FKBP4 MRPL3 PCMTD2 MYL12A RPL24 POTEE SSR4 RTCB COPG1 HSPH1 DOCK7 HDLBP PSMC6 EIF3G CRIPT TACC2 GPI CMBL USP7 RNF2 RPL11 RPL38 MARCKS BUD31 CRBN AP3M1 GALC TCP1 TCOF1 DIABLO STMN1 EIF4A1 SNRPB KPNA6 INTS13 RPL35 TSLIG3A PDLIM7 SNRNP200 CHLSN EIF3L TPX2 CFAP20 VPS26A PPP1CB ACADM RPL23 CHD4 RRP9 PUF60 SMCHD1 RANGAP1 PCNA RPS14 MCMBP NUP98 CCT5 RPS2 CLTA SAP18 SF3A1 ELAVL2 LANCL1 LRRFIP1 PSMC1 GRWD1 DARS1 EIF3CL EIF2AK2 HSPE1 RRP1B KIF22 STRAP PHB2 EEF1E1 SEPTIN3 PIN4 GSS EIF2B4 RPL17 ATP5F1B PNN KARS1 RPL3 SMC4 ATP5PD PRSS3 DDX19B RPS19 CNOT9 PAAF1 ALYREF ALDH16A1 ZNF146 RTL1 CD2BP2 RPL7A RPS11 SRSF6 RPL35A TXLNA TTC5 HNRNPCL3 ATXN2L POLR3B MCM2 PBDC1 NCOA5 DYNC1LI1 MYL6 SRRT SERPINH1 GTF2F2 SRRM2 GATA2 AP1B1 ETFA HNRNPDL RPS15A NUP155 MAD2L1 HADHA PPP6C MSN DDA1 TFAP2A PSMB7 SF3B1 ATXN2 THOC3 NUP214 PSMD5 DECR1 PKM PSMD6 MRPS28 PEBP1 HNRNPAB STEEP1 ENY2 SND1 EIF6 HSPB1 ARHGEF7 ARGLU1 RPL10A ENO1 PSMA2 STRBP HSPBP1 ACTR10 MYBBP1A RCC2 MAP4 TOMM34 SAPCD2 AP2A1 SNX27 PTBP1 PFN1 UQCRC2 PPIL4 RBM34 ABCE1 HDAC2 GNB2 FBLL1 NOL6 GLUD1 NEDD1 PSMA1 DDX1 MATR3 FLNC FBL SERBP1 HSD17B4 RP9 EED KPNA2 SLAIN2 FUS RPS13 CCDC137 DDX28 HSPA4 SNRPE U2AF2 POLDIP3 PPP4C CALD1 LIG3 CDK9 SRSF7 H3-7 DNAJA2 RPL31 PPIB CKMT1A SEPTIN8 CCDC86 PGK1 BCAS2 AP3B1 RPP30 SNRPD2 FEN1 RPL14 PSMA5 THOC6 WDR83 ETF1 STAG2 RPL18A POLR2H SMC2 SMG9 UBAP2L SLC4A1AP PRPF8 KLC2 POLR1D RPS9 EIF2S2 CCT7 H1-10 LARP4 SEH1L HNRNPK CDC5L EIF4E RPL5 GFM1 TRUB2 MRPS31 EIF4G2 LMNA EPRS1 VPS4A DNAJB6 EIF4G1 DNMT1 RBM17 INSM2 NBN DHX30 YARS1 HNRNPA0 GATAD2A ANAPC1 KDM1A PDK3 POLR2E EIF2A CHCHD2 CCDC124 CSNK1D YWHAG EIF4A3 MYH9 PSMB4 PAXBP1 KAT2A HTATSF1 CCDC134 NDUFAF3 TFAM MTHFD2 EIF2S1 RPS4Y2 SNRPG THRAP3 DBH EIF3H TCERG1 NLE1 HSPA6 DNAJC9 TLE4 FLII RCN2 CSNK1A1 POLR1B RPL36A ARL6IP4 CCNK PLG SSB IGBP1 NUP93 DCLK1 PDS5A EXOC1 NAP1L4 WTAP TBC1D5 CHAF1B NUP62 SAMHD1 FXR1 FH PDHB ACIN1 NIPSNAP1 RCL1 ZWILCH ACADVL NOL11 PRRC2A RALY EXOSC7 NOSIP TPI1 H1-3 RPL22 PPAT SF3B2 ENAH LRRC59 RBM7 SEPTIN5 XRCC4 RFC2 SMG8 GCN1 FUBP3 MAGED2 DDX46 ABCF1 IK ATP5PO PSMC5 SRPK1 POLR3E PDIA6 TSSC4 SEPTIN6 THOC1 HSPA1L GNE FASN MRRF PSMA7 PTGES2 ACAT1 RRP7A RPL21 POLR1E DPYSL5 CSNK1E TRMT6 AFDN CCT3 ZNF512 DSG1 TRIM29 ARCN1 MRPS7 PDIA3 ARPC2 PSMA3 PLEKHA1 PPWD1 DDX23 MAP1B PDK1 NDUFAF2 CDKN2AIP POLR3D SRP19 SKIC2 SLC25A13 GART RPL9 PPIL2 ERAL1 PDE4C DPYSL2 SNRPD1 HDAC10 RPS4X AIMP1 KLHL13 TARS1 DCTN1 MORF4L2 ELOB KIF5B HDAC1 PSIP1 DDX39A VPS35 MCM4 NBR1 ME2 PFKP DHX9 MRPS17 ECD CALR SFN TUFM SRP14 ERGIC1 GSK3B UBTF EBNA1BP2 PHB1 MTPAP RBM28 PDLIM5 ARPIN RPS15 EIF2S3 WAC BCLAF1 PRDX2 NARS1 NSRP1 SNRPD3 ADAR AP2B1 RPS18 CHAMP1 RPS7 RPL34 C1QBP PHC2 RPS23 HSP90AA1 TAF4 SF3B3 SLC25A6 PPA1 TCEA3 FHL3 EIF3K BASP1 HADHB DYNC1I2 DDX17 USP14 UMPS GTF2I UBR2 TJP1 FLNA LUC7L3 CAPZA2 ZW10 SCML2 MRPL11 RCOR2 HMGN5 SMNDC1 SNU13 MRPL14 TRIM28 DKC1 CPSF1 PSME1 MCM6 COPG2 HTRA2 IARS1 PPT1 CTNNBL1 RSRC1 SRP54 PA2G4 DERA CALU PSMC2 RTRAF CALM2 CAP1 SMARCD2 NDUFA8 CTSB COG4 RPS8 WBP11 FNBP1L CAPZB HNRNPL PSMB2 MYH10 CNDP2 SRSF9 MCM5 HNRNPA2B1 ALDH1B1 MDK ARF4 CSNK2A3 ZNF219 IDH2 TRMT112 SEC13 SLC25A12 PSME3 TRA2B NOLC1 UTP4 SF3A3 IWS1 INA SKIC8 ACTN4 EXOC4 XRN2 TFB2M ZNF672 RPL32 RBM8A PLOD1 RPL30 ANAPC4 RPS25 SHMT2 GTF3C4 MORF4L1 SAP30BP EML4 RAE1 PPM1G RPS17 MIOS CAPRIN1 EZR LDHA EMG1 PRMT1 CKAP5 KPNB1 AAR2 CPNE8 CDC27 CFL1 HSP90B1 SEPTIN9 TUBGCP2 MCM7 LRPPRC STAU1 FBXW5 VPS16 CLPX PSME4 RBM14 ILF2 DNAJC10 FAM162A CWF19L1 MTA3 MAP7D1 MRE11 RBBP4 RPL10 RPL28 RAF1 DIMT1 CSTF3 EIF3F HSPA2 NCDN CDC23 ALDH18A1 RPS29 DEK PFKL AVEN ACLY NTPCR TUBB1 GIT1 SYN1 HSPA5 COPZ1 CHCHD3 RPL26 PRDX3 TLE3 CENPV RPL23A UCHL1 PSMB3 TBL1XR1 BAG2 SSBP1 POLR3C YWHAE HNRNPC CTPS1 KHSRP G3BP1 RPLP2 RPS27L HP1BP3 PSMD13 ASCC1 SASS6 NONO MAP2 IPO9 ATP5F1C NUP153 DDX5 STAG1 SMARCE1 PRPF19 SPTAN1 DDB1 RAVER1 DDX3X TUBA3C RPL19 MRPL16 MTHFD1 SMARCD1 CSTF2T PRPF6 ESYT2 TXNL1 EIF4B RFC5 RPL7L1 NDUFS2 SMARCC1 HDAC6 KLC1 RAB3GAP2 EIF2B1 SNRNP40 PCMT1 NHP2 PSMD4 GLYR1 VPS53 CUL2 MAOA CCT6A COPA RUVBL2 H2BC4 CCDC59 SEPTIN11 RBM15 RPS3A NAP1L1 CBX2 SEPTIN7 MRPS35 CCT2 HSP90AB1 EIF1B TSEN2 CNP TIMM13 DCTN4 COPB2 LDHB RACK1 PSMD10 PSMC4 SFPQ HSD17B10 NOP58 PRPF38B PRPS1 MKI67 PSMD12 PSMD7 PPA2 PLD3 CCNB1 LRCH2 PCBP2 RAD50 ALDOC MARK2 SRPRB USP39 RPL7 SRP9 GFPT1 RBM22 MANF CAAP1 MARS1 SLC25A5 ZRANB2 REPIN1 H4C1 WDR48 NDUFS5 NMT1 RPS24 UBR1 NDUFA5 HDGF EIF2B5 CSNK2B WAPL H1-5 SRSF3 CCT4 ALDH7A1 EDF1 TUBA4A UCHL5 VPS26B LMNB1 PYCR1 ACTR2 COXFA4 RPL12 GATAD2B GLO1 ACTL6A ERH SPTBN1 PLBD2 SARS1 PSPC1 SLC25A4 DSP PSMD11 ANAPC7 RUVBL1 SRSF1 SRP72 SRP68 RBMX COX4I1 GTF2B NPM1 TUBB4A POP1 DDX21 RCN1 ALKBH5 PSMB1 POLR2B GLUD2 NAA50 MTREX TUBB3 MAP4K5 FECH DERPC DAP3 RPS12 PPP2CB AURKB FKBP3 BUB3 SETSIP RARS1 HMGB2 EEF1G TRIM21 WDR11 CBX3 KDM4C RPS16 CWC15 HNRNPA3 SLIRP FRG1 NUP35 TUBG1 SF1 NME1 RPL6 LARS1 PSMD2 SLC25A3 FAU INTS14 TUBB6 DRG1 PYCR2 FARSB PABPC1 ACAD9 POLR2A EIF3A SMC1A HRNR RFC4 PSMA4 FYTTD1 DNM2 CBX8 PPP1CA CDK1 RPL4 TCAF1 TRMT10C MRPL37 CAPZA1 EIF2B2 NDUFA6 GDI2 NSA2 PDHA1 DSC1 EEF1B2 XRCC6 H2AX P4HA1 RPL8 MCTS1 CTNNA1 UTP18 ACTR1A SERF2 HNRNPD HNRNPA1L2 TSLIG3B SNW1 PAK1IP1 SEPTIN2 SNRNP70 MBD3 DARS2 STIP1 NUP88 MAP7D2 UBE3A SF3A2 MRPS27 POLDIP2 SMC3 MRTO4 GAPDH PFDN2 ADNP DDX47 GANAB DYNC1H1 VWA8 RBM4 RBM39 PRDX6 SPAST RPL27 CORO1C PSMD3 WDR82 ILF3 CYCS PHGDH NUDT21 COPE WDR77 P4HB NUCLEOLIN RPS10 RPS5 CSNK2A2 PLRG1 GTF2F1 TFAP2B DNAJA3 JUP TARDBP SMARCC2 RPL27A DHX38 RPS3 MRPS16 RNPS1 U2SURP EXOSC10 CAND1 ARHGEF6 YTHDF1 MRPL43 POLR2C RBBP7 ELAVL3 AIFM1 NAGLU EXOSC3 CSDE1 EEF1D NDUFAF4 LRRFIP2 TCP11L1 PRPF3 ATP6V1B2 CAD NOP2 RPL37A RAN MRPL19 EAPP MDH2 HARS2 NSF PHF5A BCHE RAB11A DDX39B AKIRIN2 HIP1 TIMM50 RPP38 SDHB RPL18 SUPT16H RBFOX2 CLTC AP2A2 HNRNPA1 WDR7 PPOX TPP2 SRSF5 HSPA4L PPP1CC ZNF207 EIF3I RPLP0 HSPA1A PSMC3 DDX49 HSPA8 DNAJB1 POTEJ HNRNPM EXOSC2 POLR1C ALDOA XRCC5 VASP VPS51 PAF1 TMPO CSTA CDC73 WIZ C3 UTP15 POLR1A CSTF2 NUMA1 DDX41 YWHAZ DDX6 SF3B6 ELOC SUGP1 PPIE DHX33 NKIRAS2 ABCF2 RBM10 GNAS RDX NHEJ1 LMNB2 PSMA6 PDS5B UPF1 TOP1 CNN3 ATP1A1 POLR3A PNPT1 RPS28 PRPSAP1 ABHD10 MRPS12 SART1 PGAM5 WDR43 NOP10 GPHN EEF2 PSMD1 HNRNPUL2 TRIP13 MSH6 GSTP1 SNRPA1 BAIAP2 IGF2BP1 RPL13 WDR74 BANF1 RSL1D1 ZC3HAV1 PSMD8 RPS20 VARS1 H1-0 AIMP2 FBXO21 EIF4E2 SNRPA VPS29 OXSM POLR1G ACTG1 AARSD1 PARK7 APEX1 YBX1 VRK1 TUBB2A YTHDF2 TRIP4 MYL6B FSD1 RMDN1 NOP16 DDX50 EIF2B3 CDK11A FMC1 PAXX PRAME YARS2 SSRP1 UGGT2 PRPH PRDX4 RPS26 DNAJA1 PPP2R1A NOP56 GIT2 ATAD3A PGAM1 PSMB5 PSME2 CMSS1 KHDRBS1 CSE1L DCAF7 PRRC2C MCM3 DNAJC3 HNRNPF GOT2 NDUFS3 NUP188 EIF3M RPL36 NOMO1 PCNP TUBA1C RPS6 RFC3 GAR1 PRPSAP2 PABPC4 CPNE9

Column: 41467_2025_62099_MOESM5_ESM.xlsx-TM-04-064-02-Gene_Symbol
Genes (1208): CAD TOP1 NKIRAS2 SNRPB2 AVEN SNRPA1 CNDP2 CWF19L1 KDM1A EIF4G2 HSP90AB1 CENPV NOLC1 EIF4E2 GRWD1 PRPSAP2 ALDH16A1 MSI2 KARS1 VIM ARGLU1 RPL21 NOMO1 QARS1 FHL3 LRRFIP1 EWSR1 CRBN CCT6A HSPA4L GTF3C4 MAB21L1 ACACA CMSS1 CCDC134 MARCKS KHDRBS1 FHL2 RPLP0 BAG2 MYO1B DPYSL5 GADD45GIP1 NAP1L4 FMC1 UTP15 SRP19 IGF2BP3 PAXX IGBP1 NOP10 MIOS TRIM21 CORO1C DECR1 ASCC1 HNRNPA1 CTPS1 EEF1A2 CCT5 C3 RRP1B ALDH7A1 PSMD6 DCTN1 SSR4 DYNC1H1 SF3A3 RPS17 MCM5 SKIC3 GPATCH11 POTEJ CRYBG3 EIF3I PTGES2 PPM1G XRCC4 SASS6 ZNF207 GIT2 RPL28 CDK9 HCFC1 CDK1 WDR11 NUDT21 PSMD7 TRA2B PSMD3 MCRIP1 POLR1C NUP93 RBM22 PSMC6 WAPL MTREX STRBP RPS19 DHX9 ARHGEF6 CAPZB GNAS ENO1 AP1B1 PRPF19 CAP1 SMC3 NSA2 IFIT5 MCM7 MCM3 RCN2 NONO SSBP1 TIMM13 COX4I1 POLR2A DCTN2 NHEJ1 NDUFS2 IK REPIN1 TUBB1 GLUD1 TRIP13 FBXO21 RAD50 PYM1 ABCF2 IDH2 NAA50 RTRAF RPS7 ZNF219 TAF4 SNU13 CCT8 FLII HADHA H1-3 PPIL2 MCMBP CDC73 LRRFIP2 RAB7A YWHAG PPOX RPL38 RNF2 PSMA4 RFC3 RSRC1 SMNDC1 ZWILCH CSNK2A2 POLR3C PHF5A HNRNPA0 CACYBP PSME1 PSMA7 MRPL37 PRSS3 SYNJ2 AFDN HNRNPM TPM1 GAR1 DNMT1 MRPS12 TCERG1 PLRG1 DNAJB6 MRPL1 DHX38 SNRPG RRP9 INA SF3B3 PKM VCP NUP35 RPL14 EXOC1 PDLIM7 PSMD4 MRPL16 CPSF7 ZBTB44 FUBP1 CKAP5 EIF1B HNRNPU ACADM CKMT1A CALR CCDC124 RBM14 SPTAN1 USP39 HSD17B4 ACTN4 INTS13 PRPH SYN1 EIF2S2 RBM4 CCT7 ILF3 DDX39A SAP30BP CBX3 RPL34 GLUL EXOSC1 RAF1 HNRNPD RPL35 PPA2 FBXW5 CFAP20 EFTUD2 FBLL1 NOSIP NOL11 PSME3 ACTR1A SRSF7 ZFP91 PFKP GALC EBNA1BP2 EIF3H CSTA PPP1CC ZBTB26 EED RPL26 H1-0 RPS6 GAP43 NUMA1 COXFA4 RUVBL1 MAP1B FSD1 NUCLEOLIN LARP4 ANAPC1 RP9 SMARCC1 EIF3K TUBB3 PHC2 RPS15A MED15 MRPS28 WAC DNM2 MCM2 SETSIP HSD17B12 CHLSN SNRNP70 SRP9 ABCF1 MATR3 ALDH1B1 HDAC6 RCL1 DERPC NDUFA6 MCTS1 CSNK1E AIMP1 HNRNPA3 SF3B6 ACTR10 EXOC4 HSPA8 ALB SERPINH1 TCP11L1 PSMC1 HSP90B1 LDHA EPRS1 RPL22 RPS16 PYCR1 PSMB7 RDX RPL17 EIF2S1 VPS4A CDC27 RALY SSB FH SEH1L CNP SERF2 BCAS2 TCOF1 NHP2 HSPB1 WDR48 SMC2 FAM162A RPL27A FRG1 H2BC4 COPE RPS3A EMG1 SNRPB CUL2 PDE4C COPG2 PPAT HNRNPR EDC3 EIF4A1 DDX41 NOP56 CTNNA1 CSNK2B RPL36A MRRF ARCN1 MYH9 VRK1 HSPA9 RBM15 PARK7 ZMYM2 PCBP1 HNRNPH1 PRPS1 GPI ATP5PD PSMB1 DDX47 C1QBP IPO9 RPL12 TOMM34 PSMA2 ANAPC7 AURKB FKBP4 HDGF HSPA1A GATAD2A GPATCH4 CLPX WDR5 IMPDH2 WTAP SF3B2 RPS13 ARL6IP4 HDAC1 FARSB UCHL5 NOP2 CCDC137 MRPS17 HARS2 YTHDF1 MTA2 U2AF2 RPS5 PSMA6 RPL19 MTHFD1 PRMT5 SARS1 RPS29 PSMC3 RBM8A ACTG1 YARS1 RPS14 BCHE AP2A1 FYTTD1 FLNC PSMD13 PSMC2 STRAP MTA1 P4HA1 HSPE1 EIF4A3 RPL27 YWHAE TSSC4 MAP2 NOP16 MRPL14 AP3B1 RAVER1 HADHB SEPTIN8 IWS1 UBAP2L SLIRP WBP11 SF1 SMC1A PDIA3 RBM34 ZNF687 CHCHD3 ASS1 HSP90AA1 SF3A1 TIMM50 DLST CLTC SMARCD2 TCP1 DDX50 DSG1 POLR3E TUBB2A SLC25A3 RPS26 NDUFS3 TFAP2B SUB1 HMGB2 EIF3L HNRNPCL3 CSNK2A3 KIF5C SARNP AARSD1 FUS ACLY TRMT112 TRMT6 PSMA5 NDUFAF2 CBX2 DIS3 ZC2HC1A PSIP1 CSDE1 RBM39 KLC2 GAPDH NCOA5 EIF2AK2 PCNP RPL9 DCAF7 LMNB2 G3BP1 EIF6 ALDOA POLR2C EIF3D INSM2 PRPF6 MAOA P4HB HIC2 EXOSC3 SRP68 CWC15 SAMHD1 DDB1 ACAD9 NIPSNAP1 DNAJA2 PLG INTS14 PAF1 RPL23 AKIRIN2 KIF22 JUP SRSF5 DDX1 UMPS PHB2 TUBA3C BUD31 TFIP11 DAP3 XRN2 RPS25 CPNE8 DHX35 FUBP3 TXNL1 DDX19B DNAJB1 HSPA4 TBL1XR1 HTATSF1 PPIL4 TPI1 PRDX2 DDA1 GSK3B RPL10A ARF4 BANF1 TSLIG3B PRDX6 CGGBP1 CCT3 POLR3B HNRNPA1L2 GTF3C5 AIMP2 GLYR1 HSPA1L RPL7L1 SRSF9 HABP4 SEPTIN5 SEPTIN9 RPL7 RPL15 DKC1 FN3K SLC25A4 PRAME NSRP1 HSPA6 RBBP4 NAGLU RTL1 VARS1 SEPTIN6 PHGDH H4C1 NDUFA8 AAR2 GLO1 PLBD2 DYNC1I2 GTF2F1 LMNB1 POLR3A HDAC2 COPA ZNF146 RPL10 SRFBP1 XRCC6 RBM10 TUBGCP2 AP2B1 LIG3 RPL11 FKBP3 THOC6 RPS24 ELAVL3 CSTF3 SUPT16H RPL35A UBE3A CCNK RPL13 GOT2 COPZ1 CSE1L SRSF6 EIF3M PIN4 RPS18 RPS9 FBL U2AF1 DCTN4 RCC1 MRPS35 POLR2B TUBA4A TRMT10C TRIM29 RAD21 KAT2A EIF3B PPP1CB COPB2 FASN MAP7D1 XRCC5 RPL6 DPYSL2 PRPF38B BUB3 SHMT2 PSMC5 PRPSAP1 SEPTIN2 HRNR DNAJC3 GDI2 RPL37A FAU RMDN1 ENY2 ARPC2 VPS29 NOL7 ATP5F1A BAIAP2 ABHD10 GNB2 PCMT1 HSPBP1 DARS2 HP1BP3 ATXN2L SNRNP200 EXOSC2 RPS10 SNRPE GNE HNRNPUL2 SUGP1 PDHB ERGIC1 DNAJA3 EIF2B5 H3-7 PAICS DNAJC10 PSPC1 PPIB CBX8 DYNC1LI1 RPL8 CMBL NBR1 NARS1 C11orf98 UBTF CALD1 RPS15 PSMB4 MRPL43 MANF RPL30 RAB3GAP2 EZR ASL PSMB3 SNRNP40 SAP18 PAAF1 NBN ME2 POLR1G HNRNPDL YBX1 COPG1 STAG2 RBM28 MRPS15 CHAF1B CPNE9 PUF60 ZRANB2 NTPCR PCNA FEN1 ELOC GCN1 GFPT1 PRPF8 SRPRB PRKDC MORF4L1 RPL18A VWA8 HSPA2 ADNP PSMD5 EXOSC10 SFN TUBA1A EIF3CL NDUFAF3 NDUFA9 CD2BP2 NUP88 CDKN2AIP CDC5L POLR1E MRPS16 GSTP1 RO60 UTP4 SMARCD1 NDUFA5 GANAB DBH TFB2M POLR2H DERA PRMT1 EIF3J MYH10 SRP72 EIF2B2 PCMTD2 GIT1 U2SURP MDK MORF4L2 TBC1D5 POLDIP2 SRP54 EIF2A ILF2 TRUB2 MYL12A DCX RTCB COG4 RPL7A CTNNBL1 RBBP7 FXR1 TXLNA EIF3G RARS1 CPSF1 PTBP1 KLHL13 ACAT1 RBMX PATZ1 FARSA GATAD2B POTEE NDUFAF4 STMN1 HNRNPUL1 SMG8 RPS2 PGAM5 SYNCRIP SMG9 SLAIN2 MRTO4 ZBED3 TMPO EIF2S3 VPS26A ATP5PO CCDC59 SEPTIN7 MYL6 NLE1 EIF4E YTHDF2 HNRNPF IGF2BP1 POLDIP3 HNRNPA2B1 GLUD2 WDR77 EIF3E ADAR LUC7L3 RPN1 CCT4 ATP5F1B PRRC2A MSH6 SMCHD1 ATAD3A MSN MBD3 KDM4C CCT2 CHTOP RPL3 ENAH MDN1 TRAP1 RUVBL2 KPNB1 PAK1IP1 CDK11A PSMD10 EIF2B4 SSRP1 CSTF2T ACTL6A SF3B1 SPTBN1 TUBB KHSRP DEK CHCHD2 TPP2 DDX3X GFM1 ESYT2 PPA1 CAPZA1 GTF2I WDR74 EIF2B1 PFDN2 ALDH18A1 SALL4 PGK1 SEC13 CFL1 DDX17 DOCK7 TUBB6 CSNK1D HMGN5 RBM17 PLOD1 CSTF2 CLTA PSMB6 NDUFS5 PNPT1 DDX5 ETFA DARS1 RPL36 KPNA2 TPX2 DIMT1 PCBP2 CALM2 EEF1E1 SMC4 ATP5F1C DDX23 TARS1 API5 UQCRC2 SART1 MAGED2 RACK1 SLC25A5 RPL32 CDC23 ALKBH5 SLC4A1AP KNOP1 ERH NUP188 SRPK1 RPL5 MRPS23 NCBP2AS2 MTHFD2 PABPC1 DHX15 KLC1 PDIA4 CNN3 RPS11 METAP1 SND1 ETF1 MRPL19 NSF NOP53 ABCE1 DIABLO RCOR2 PLD3 MCM6 ZC3HAV1 ECD BCLAF1 MRPS18B CAND1 PSME2 HSPH1 MDH2 LRRC59 SKIC8 UPF1 DDX39B ZCCHC17 RSL1D1 PDK1 TJP1 TARDBP NOL6 PRPS2 PSMD2 TFAM LARS1 NAP1L1 UCHL1 SMU1 HSD17B10 DHX33 CSNK1A1 EIF3A NPM1 SCML2 MYBBP1A ACIN1 EEF1G PSMD1 CLTCL1 SAPCD2 TSEN2 MYL6B LRCH2 YWHAZ WIZ CCAR2 RPL4 EIF4B MAPRE1 ZW10 PSMB2 PDS5A H1-10 DDX28 SLC25A6 POP1 PCMTD1 PSMD8 HNRNPL DDX46 RAE1 CYCS SNRPA RPP30 SRRM2 YARS2 SNX27 PPIE PSMA1 ZNF672 TUFM SRSF3 TLE4 EEF2 MRPL11 LRPPRC TTC5 POLR1A FOCAD MTA3 AP2A2 H2AZ2 EDF1 NME1 ANAPC4 RANGAP1 POLR1B PARP1 UBR1 MKI67 HIP1 PYCR2 ZMYND8 CS HNRNPK LIMA1 PDK3 MYEF2 RPS3 VPS35 PPP6C UGGT2 LANCL1 PNN HDLBP RFC4 NUP155 THRAP3 NCDN COPB1 ELAVL1 DSP G3BP2 STAG1 POLR1D PGAM1 NEDD1 POLR2E SNRPD2 HSPD1 SDHB RAB11A USP7 DDX21 MAP7D2 SKIC2 RPS12 PPP2CB TRIP4 RPS4Y2 KIF5B PPT1 EXOSC7 TUBG1 TSLIG3A CCDC86 NUP62 RPS23 UTP18 HTRA2 THOC1 ERAL1 RBM7 MRPS25 SMARCC2 OXSM SFPQ GTF2B TBL3 PPP1CA SLC25A12 PFKL RPLP2 PPP4C RAN EAPP GATA2 AHCY CAAP1 PRDX4 SNRPD1 PFN1 CTSB MRPL9 EEF1D SNRPD3 H1-5 PSMD11 ARHGEF7 GART DNAJA1 RPS4X SLC25A13 VASP PA2G4 DCLK1 PEBP1 POLR3D ARPIN CNOT9 EIF4G1 TUBA1C ACTR2 RPS20 EIF2B3 RNPS1 SNW1 FLNA MTPAP HDAC10 FN3KRP NUP98 MAP4K5 KPNA6 DSC1 FECH EIF3F CHD4 SMARCE1 ATP6V1B2 ATP1A1 VPS53 MAP4 CHERP SRRT PSMD14 TACC2 RPL24 PLEKHA1 SKP1 ATXN2 SF3A2 MRE11 DNAJC9 GPHN HNRNPAB PSMD12 LMNA RRP7A WDR82 PDLIM5 MRPL3 PRPF3 TPD52L2 RPL31 LDHB MRPS31 PDHA1 PSME4 BASP1 RCC2 RPP38 TRIM28 ALYREF ELOB CALU ZNF512 UBR2 PPP2R1A PSMB5 RBFOX2 ALDOC VPS16 IARS1 HSPA5 WDR83 GSS CHAMP1 SPAST WDR7 TCEA3 STIP1 ARRB2 VPS51 CRIPT CIRBP PRDX3 MRPS7 TCAF1 SRP14 CCNB1 DDX6 RBM25 RPL18 PSMC4 POP4 EML4 RPS8 STEEP1 NOP58 TFAP2A DHX30 MARS1 WDR43 APEX1 MRPL12 EEF1B2 PAXBP1 SEPTIN3 SERBP1 SRSF1 PRPF4 RCN1 RPS28 RPL23A MAD2L1 FNBP1L PFKM THOC3 MRPS27 PBDC1 VPS26B NUP214 DDX49 NUP153 PDS5B YWHAQ ACADVL TLE3 RFC5 PHB1 DRG1 AIFM1 SEPTIN11 AP2M1 ZNF692 NMT1 USP14 H2AX STAU1 PRRC2C CAPZA2 MCM4 ZBTB39 RPS27L GTF2F2 AP3M1 ELAVL2 PABPC4 PDIA6 TUBB4A MARK2 PSMA3 CAPRIN1 NUP50 HNRNPC RFC2 PPWD1

Column: 41467_2025_62099_MOESM5_ESM.xlsx-DD-04-038-Gene_Symbol
Genes (1208): HTATSF1 EIF1B GADD45GIP1 GAR1 MAGED2 SRP14 NUMA1 NOL11 NDUFS3 WDR43 MYL6 HSD17B10 MYL12A PHC2 EIF6 LRRFIP2 SRP72 CNN3 FAU H2AZ2 EIF4G1 DNAJC10 PSMB4 YARS2 NOL6 SMARCD2 AP2A2 DDX47 HNRNPC SF3A2 USP7 MRTO4 HSD17B4 CCDC134 PFDN2 ELAVL2 MCM2 PDS5B SLC25A5 EED SFPQ ARHGEF6 TACC2 TSEN2 GAP43 COPA UBAP2L HNRNPF RPS16 CSTA EIF3F ZC3HAV1 DYNC1I2 MDH2 HIC2 ARRB2 RPS5 PSMC5 KARS1 SNU13 RPL30 PGK1 DDX3X PAAF1 RPL36A GLYR1 H2BC4 EEF1D PARK7 MRPL3 HTRA2 DOCK7 SMARCC2 SALL4 XRN2 PRPF6 RPS25 NOP56 UMPS COPB1 TBK1 PCBP2 SNRPA1 PPWD1 COPG2 RPS27L PSMC1 DYNC1LI2 RPS3 PDIA6 CDC27 CSDE1 SUPT16H PHGDH PPP6C PSMD12 ACAD9 NDUFAF2 ZFR SRSF1 ATXN2L SNRPB PRPF38B ACIN1 PCMTD2 DDA1 ALDH18A1 PRPF3 C1QBP FNBP1L SRRM2 ACTR10 DDX41 GSS DHX33 MAP7D2 SEPTIN6 FAM162A RPS29 EIF4A3 DCTN1 EXOC1 EIF3B EXOSC7 TRIM28 PFN1 HDGF HNRNPA1L2 VPS4A ADNP TRIP13 ZW10 RUVBL2 ACACA RAB3GAP2 RPL31 VPS26A HCFC1 RSL1D1 MRPL16 LIG3 FBXW5 VARS1 ACTR2 PSMA7 RPS28 SMG8 ATP5PD ABCE1 POP1 LMNA STAG1 NIPSNAP1 UBR1 RPS13 GIT2 HDLBP EIF3I ATP5F1A HNRNPUL2 TXNRD1 SDHB DPYSL2 PPA2 RBM8A PRPS1 INSM2 EEF1E1 MRPL9 PDE4C SYNJ2 CFAP20 SNRNP70 SMC4 MCRIP1 DDX21 CAAP1 MAPRE1 TARS1 CLTA CWC15 TSLIG3B IPO9 MED15 EIF2S1 SMC3 NDUFA8 UTP4 ZNF512 LRCH2 HP1BP3 PRDX3 RP9 DDX46 FXR1 SARS1 LRPPRC ATP5F1C CDK9 SSBP1 EIF4A1 ELAVL1 CSNK2A3 RPL27 RPS6 NSRP1 PSMB1 RAN NAP1L1 FBL TIMM13 STRBP H1-3 GPI POLR3A PSMD8 MDN1 PSMD7 PPP1CC PSIP1 MTHFD2 SAP30BP H1-0 SLC25A13 PRDX2 NDUFS5 METAP1 MORF4L2 PRPSAP1 AIFM1 PAXBP1 RPL7L1 RPL36 DNM2 LRRFIP1 DNAJB6 GFPT1 PRPF8 MFAP1 NONO CWF19L1 CIRBP GNAS IARS1 CHAMP1 MCM3 INA SMC2 MRRF PDHA1 MANF BANF1 NDUFAF3 GNB2 MRPS12 SRP19 RAVER1 KIF5C RPL11 GRWD1 SLIRP KHSRP ZNF672 FUBP3 FBXO21 HSD17B12 FUBP1 RMDN1 ARL6IP4 SMG9 CNP EXOSC5 MCM6 RBM28 RCC1 EDC3 ARF4 EEF1G GLUD1 GTF2F1 TJP1 PHF5A RBM39 DCTN4 BCHE TRIM29 GOT2 PFKL RTCB MAP2 NUP155 ASL POLDIP2 RPS12 KHDRBS1 SARNP MRPS17 EXOSC10 HARS2 RPS10 GLO1 CORO1C RPL10A EIF2B5 CTU1 ETFA SART1 PRRC2C UBE3A SF3B1 DCX PYCR2 PPOX RPL28 RANGAP1 GDI2 DDX19B RPS3A VRK1 ESYT2 SASS6 PNPT1 PRMT5 NUP93 TRIP4 WBP11 FYTTD1 PIN4 GPHN PRPF19 RNPS1 ETF1 CNDP2 MSI2 PPP4C CCT6A CYCS MAP4K5 FKBP3 POTEE PCMT1 IFIT5 SETSIP GFM1 RPS18 MRPS27 DHX35 C1orf35 SLC4A1AP TBC1D5 POLR1E PSMD5 DERA CPSF1 RSRC1 VPS26B POLR2C RPL8 SSR4 AP2M1 RRP7A GATAD2B POLR3E TOMM34 EPRS1 NOP10 WAPL HDAC10 WTAP SRSF6 POLR1G FASN RPL23A CDK1 CACYBP TUBB4A TUBA1A CSNK2B PPP1CB TUBA1C ARCN1 TRA2B EIF4E PPM1G AURKB DEK DNAJC3 HDAC1 FMC1 STIP1 EEF2 SNX27 CBX2 SEPTIN7 WAC VAT1 RPL10 THRAP3 TXLNA PPP1CA SRP9 PTBP1 TUBA4A CALD1 PSMB6 SMARCD1 RCC2 WDR11 HSPB1 RTRAF PHB1 SEPTIN11 YWHAB LRRC59 EIF2A YBX1 EFTUD2 HNRNPA0 PLD3 NPM1 SYN1 NDUFA6 TBL1XR1 GSK3B SRPRB AVEN EIF3G PLBD2 PLOD1 DNMT1 EIF3D PATZ1 MAB21L1 ABHD10 CCDC59 NBR1 RBM15 NUP62 TRAP1 TPX2 ACADVL SRP68 DHX15 ATP5F1B PRPH CALU EIF3M HDAC2 RPL34 RPL32 GTF2I TTC5 RPS14 P4HB AIMP1 TFB2M SKIC3 TUBB2A HSP90AB1 GLUD2 HNRNPA2B1 PEBP1 EMG1 IMPDH2 NDUFAF4 HSP90AA1 NSF SKIC8 CHERP RBM10 H2AX PSMA1 PCBP1 NUP35 RPL37A MRPL14 PPAT DBH PRPSAP2 POTEJ CMBL GLUL RPL22 NUP88 WDR77 DNAJA1 DKC1 RPL14 CAND1 SPTAN1 FUS KLHL9 THOC1 TFAP2A TCP11L1 CPNE8 HNRNPK DDB1 PSMC2 DSC1 IGF2BP3 MCMBP AP2A1 DDX28 FDFT1 CHAF1B SEPTIN3 CTNNBL1 CAPRIN1 NUP214 RPS20 RFC3 HNRNPUL1 RPS11 TOP1 VPS35 AP3B1 ZNF207 AKIRIN2 PPIL4 RAE1 HDAC6 PFKM STAG2 YTHDF1 SERF2 TSLIG3A AIMP2 FEN1 CHD4 PKM DCAF7 IDH2 TPI1 PSMC4 CCNK EIF2B1 FECH FSD1 NDUFS2 NOP58 RPS23 MRPS7 H1-5 TCAF1 EIF2S3 MAOA CSNK1A1 CCT2 NAP1L4 ARPC2 STRAP DSG1 VASP POLR1D ENO1 GPATCH11 ACTN4 TMPO NHEJ1 MATR3 PSMC3 SEPTIN5 SRSF5 RRP1B ALDH16A1 PRRC2A CTSB TUBB LUC7L3 PPA1 EXOC4 GTF2F2 MYH9 RAB7A SF3B3 RBM4 AFDN FARSA RPL38 DCD RBM34 IGF2BP1 GPATCH4 RCL1 TARDBP HIP1 RPS4X ANAPC1 CAP1 PABPC1 ABCF1 POLR1A PPT1 EWSR1 ANAPC7 DHX30 RBBP4 XRCC6 RAD50 RAB11A COPZ1 SNRNP40 CSTF2 IGBP1 MSN HSPA6 HSPBP1 H1-10 DNAJA2 CLTCL1 PYCR1 NARS1 MAP1B CKMT1A NOMO1 EIF4E2 UBTF PSME4 NUP188 NOP2 FHL2 HNRNPA3 NUP98 TRIM21 ASCC1 POLR3C SRFBP1 MYL6B RBM22 SEPTIN2 KDM1A PRSS3 NAA50 PUF60 HNRNPL DDX39A KNOP1 CHTOP PABPC4 RPS9 PAK1IP1 PSME3 SRP54 CBX3 PSMD13 MRPL19 CAPZA1 NLE1 YARS1 RPL17 RNF2 GNL3 BCLAF1 IWS1 KLC1 LANCL1 EIF3CL DECR1 CFL1 NBN C3 MAP4 CLPX MYBBP1A RPL7 VIM POLR3B BASP1 COPG1 DCLK1 SLC25A12 NUCLEOLIN PPIL2 LARP4 EEF1B2 RPL23 EBNA1BP2 TRMT10C PSPC1 SRRT PSMA2 ANAPC4 YWHAQ ELOB RPL18A SUB1 RBMX SAP30 RCOR2 PDK3 U2AF1 RPL4 HRNR PSMB2 NDUFA5 KLC4 P4HA1 PBDC1 DRG1 HSPH1 VCP POLR3D RPL12 DIABLO SEH1L TCP1 SNRPD1 MKI67 PHB2 MCTS1 ACADM MTA3 GIT1 KLHL13 ACTL6A UBR2 NMT1 CAPZB CNOT9 TUBA3C COG4 PYM1 FLNC MRPS28 RPL15 RPN1 RPS2 TCEA3 SRPK1 SLAIN2 ENY2 NUP50 CCDC124 CSTF3 WDR82 ARGLU1 ALKBH5 FBLL1 WDR7 KLC2 RPLP2 RFC4 SMARCC1 MORF4L1 INTS13 TAF4 RCN2 DAP3 CALR SFN ILF2 RBM17 PRDX6 MARCKS TUBB1 RPL35 ARHGEF7 HSPA1A EIF2B3 CSNK1D SCML2 POP4 PARP1 PNN EXOSC1 POLR2A XRCC4 SMCHD1 ALDOA SNRPG SNRPD2 DYNC1H1 MRPS16 TLE4 PSMB3 ATAD3A NCOA5 ACAT1 SNRPB2 IK ARPIN CCT7 DARS2 SND1 RPS15A JUP FRG1 RPL6 EIF3L LMNB2 COPB2 WDR74 SHMT2 NAGLU ECD MCM7 PSMA5 TFIP11 THOC3 RBBP7 EIF2AK2 BAG2 NME1 TXNL1 TUFM RPLP0 NUDT21 INTS14 SNRPA G3BP2 RPL21 CAD WIZ CDC5L PSMA4 CAPZA2 YTHDF2 DDX6 NHP2 CKAP5 RBM14 DCTN2 EXOSC4 RCN1 DDX49 TPP2 RBFOX2 DIS3 GNE PSMD6 MBD3 YWHAG SLC25A6 ACTG1 CBX8 PPP2CB DYNC1LI1 UPF1 CENPV BUB3 GANAB KPNA6 RPS24 OXSM TIMM50 APEX1 RPL27A PSMC6 EML4 TRMT6 CCT4 CSTF2T LDHB USP39 RPS17 DHX9 BUD31 TUBG1 CRBN PSMD4 SKP1 MSH6 PDLIM7 TLE3 TBL3 NOP53 PDK1 REPIN1 CCT5 EIF3H DDX50 UQCRC2 YWHAE CD2BP2 HSPA9 AP1B1 ILF3 AAR2 ZBED3 VPS16 GSTP1 FLNA LMNB1 RPL5 VWA8 DARS1 NCDN SPTBN1 FH ERH RALY WDR5 HMGN5 PSMA6 PTGES2 MAD2L1 CRYBG3 PDIA3 MARK2 EIF4B PRKDC GTF3C4 ALYREF CRIPT MAP7D1 EAPP CPSF7 HNRNPDL MRPS23 RARS1 RPL9 AHCY CTPS1 HNRNPA1 ALB HSPA8 POLR1C AP3M1 PDLIM5 RPS4Y2 CCT3 YWHAZ SF3A1 TRUB2 MTHFD1 RPS8 HNRNPD EXOSC2 PAICS CSNK1E ZWILCH CLTC FARSB TCERG1 KDM4C COXFA4 ME2 DDX23 HSP90B1 MTA2 NUP153 PSMD1 RPS7 PRDX4 MRPS35 LDHA RUVBL1 PSMD11 MRPS15 MRPS31 MARS1 MCM4 ACTR1A KIF22 MRPL11 AP3S1 GATAD2A NSA2 CASP14 TCOF1 ALDH1B1 PFKP ENAH SMC1A CMSS1 ALDOC SAP18 SNW1 DNAJC9 RPL7A ADAR HMGB2 CDC73 VPS53 SF3A3 CHCHD2 EEF1A2 GALC PLRG1 SEPTIN9 SF3B2 DERPC BCAS2 EIF2B2 HABP4 MIOS RFC2 RTL1 SYNCRIP THOC6 ACLY ZNF146 CSNK2A2 SLC25A3 SAMHD1 HNRNPM CALM2 EIF3J SRSF9 POLR2E DDX5 TRMT112 HADHA DNAJB1 CCDC137 POLR2H PGAM5 PTMA PAXX RFC5 PA2G4 EIF3E HSPD1 TUBB3 XRCC5 ZNF692 DDX39B RO60 ABCF2 PSMD14 UTP18 SLC25A4 HSPA4L SAPCD2 DSP SRSF7 UTP15 VPS51 PPIE PCNA RAF1 TFAM PPIB NOLC1 CHCHD3 SERBP1 GTF2B NOL7 FOCAD TUBB6 MTPAP EDF1 CUL2 DHX38 MRPL37 RPP30 VPS29 ZRANB2 GCN1 HSPA1L PAF1 SPAST SKIC2 HSPA5 ERGIC1 RBM25 PDHB PRMT1 SMARCE1 MRE11 RRS1 CCDC86 HNRNPH1 AP2B1 MTREX RANBP1 TSSC4 MYEF2 MYO1B RDX UCHL5 STMN1 SNRNP200 FKBP4 ERAL1 RPL35A G3BP1 FLII KAT2A NOSIP DDX17 H4C1 UGGT2 RPL3 PRPS2 CDC23 CTNNA1 DLST RPS15 DNAJA3 SUGP1 SNRPD3 PSMD2 CCT8 PGAM1 ALDH7A1 NEDD1 PSMD3 STAU1 HSPA4 RPL24 TFAP2B BAIAP2 SMNDC1 MYH10 ATP5PO RPS26 SEPTIN8 UCHL1 KPNA2 WDR48 FSCN1 CPNE9 SERPINH1 PCNP ELAVL3 WDR83 SMU1 CSE1L H3-7 KIF5B SSB DDX1 SNRPE CCAR2 PSME1 PPP2R1A PLG PSMA3 STEEP1 CHLSN PRAME NDUFS1 FHL3 RRP9 CKB RPP38 ATP6V1B2 HSPE1 DPYSL5 NOP16 EZR RACK1 AARSD1 PSMD10 HNRNPAB POLR1B RPL18 PSMB5 ATP1A1 COX4I1 MDK EIF3K MTA1 HSPA2 RPS19 POLR2B EIF2S2 HADHB PDS5A U2SURP GATA2 KPNB1 RPL26 GTF3C5 COPE MRPL43 EIF3A USP14 PRPF4 SRSF3 EIF2B4 GART TUBGCP2 NKIRAS2 QARS1 PSMB7 POLDIP3 NDUFA9 ZNF219 CDK11A RPL19 MRPS18B LIMA1 RPL13 PSME2 RBM7 GAPDH SF3B6 CCNB1 ELOC LARS1 NTPCR SEC13 NCBP2AS2 EXOSC3 HNRNPR SSRP1 ATXN2 DIMT1 MCM5 HNRNPU CDKN2AIP U2AF2 EIF4G2 SF1 HNRNPCL3
